Paper: PMC11771945
Gene lists read by software from the paper's tables and supplementary files (Rummagene). Names were converted to human gene symbols, whatever the organism studied; row order is not kept.

Column: pone.0317825.s001.docx-0-Gene
Genes (11): HMOX1 SOD3 H6PD GPX2 SOD1 IL4 GSR GPX1 IL2 IL6 CAT
